Paper: PMC12672377
Source: Rummagene, which extracts columns of genes from supplementary tables. Genes are given as human symbols even where the study used another organism, and not in the table's order.

Column: 41593_2025_2096_MOESM2_ESM.xlsx-Supplementary_Table_1-Unnamed_1; 41593_2025_2096_MOESM3_ESM.xlsx-Fig1a-gene_name; 41593_2025_2096_MOESM15_ESM.xlsx-Extended_Fig_1b-gene_name
Genes (42): SEMA3F CACNA1C CACNA1E GRAMD1A PPFIBP1 B4GALT2 CELSR3 UBE2V1 COL22A1 CBARP RBPMS CDO1 ISLR2 PFKP NYNRIN CDK5RAP2 CNOT1 PDP1 NFASC STMN2 EBF1 KALRN SVIL ACTN1 KLHL18 EP400 KCNQ2 AGPAT4 SLC24A3 RWDD1 TEAD1 POLDIP3 CDH24 TPM1 MAP3K9 DDR1 TRAPPC12 NAV1 ACTL6B PRUNE2 KNDC1 ARHGAP32

Column: 41593_2025_2096_MOESM15_ESM.xlsx-Extended_Fig_1f-Gene
Genes (373): GABRB2 GLRA1 GRM3 SYT10 ATP6V1A GUCY1A1 TMEM63B KCNT1 CPLX2 MRS2 HRH3 KCND2 RIMBP2 SLC38A7 ATP5F1D CACNG8 KCNIP4 AMPH JPH4 SLC6A13 GRM2 BEST4 KCNK2 MYCBPAP SLC9B1 DTNB PSEN1 SCARA5 SLC38A1 MECP2 SLC6A1 TBX18 SLC24A4 CADPS SLC47A1 S100A6 KCNAB1 SHROOM2 KCND1 SLCO1A2 GJD2 ATP13A2 GABRG1 ATP6V1B2 KCND3 ERC2 SLC39A13 TTYH1 CACNA1I KCNC4 SPG11 MICU3 TMEM38A PTPRN2 SLC25A23 KIF1B BEST3 SFXN1 SLC6A8 RASA3 UQCRH CRTC1 LRRC38 UNC13B STXBP1 ATP6V0A1 ASIC2 ATP6V1C1 SLC38A3 SLC30A10 SLC16A7 ATP8A1 ATP1B3 CACNA2D2 FGF2 LIN7A TRPC5 SLC37A1 KCNA4 ATP7B KCNIP1 GAD2 MMGT1 SLC16A9 PDLIM4 SLC17A9 OPRM1 SLC25A20 GLRA2 TMEM108 SLC39A10 SLC6A15 MPZ ITPR2 LYPD1 SLC4A10 CHRNA3 SLC9B2 NPBWR1 KCNT2 SLC9A9 CPLX1 CDKN2A MAPK1 ATP1A3 SV2B SLC1A6 KCNJ12 FARP1 SLC12A9 TAC1 EXOC4 SLC25A38 RYR3 PLCB1 RIMS3 P2RX3 KCNN3 SCN7A DOC2A HTR1A SLC29A1 NHERF1 ANO8 FLNA GABRA3 CBLN1 CDH8 SLC24A3 RIMS1 KCNJ8 STXBP2 SLC3A2 VAMP2 NPTN CACNA2D1 ANO3 XPR1 NRXN3 PLP1 STX3 SCN1A GABRD SLC9A7 PCDH8 KCNG3 ATP12A SNAP23 ATP6V1H DAG1 TRPC3 SHISA6 SYN1 ANKH CACNA1A SV2C ASIC4 EZH2 SLC7A5 RAC3 ATP1A1 JUP SLC1A5 PINK1 GRIK3 COX6A1 SLC4A11 KCMF1 RPS6KA1 CBLN2 KCNJ3 SLC2A1 CLCN6 PTCHD1 GRIK1 DNAJC5 SLC4A8 GABRA4 SLC23A2 TUSC3 SYT2 SLC12A5 STIM2 SLC7A11 CALHM5 SLC4A3 VDAC3 NRXN2 OPRK1 SLC25A22 TTYH2 FGF12 TSPOAP1 ATP10D SCN3B IL1RAP SLC15A4 SLC1A1 CACNA1E ATP5PF WWP1 KCNJ11 DOC2B SLC19A1 ANXA2 CNR1 GALR3 NOS1 BBC3 SLC18A3 SLC8B1 ERC1 KCNH2 RIC3 SNCG PIEZO2 GNAI2 DRD2 SERINC5 NALCN SLC6A6 GRM7 TCN2 SCN9A WNT7A RAB3A KCNJ4 KCNAB3 BAK1 SCN2A CHRNB4 KCNH7 LY6H ORAI2 ITPR1 KCNC2 COX6B1 ATP6AP1 INSYN2A SLC25A1 MBP CELF4 APBA2 RAB3GAP1 GRM5 TMC3 CRHBP HCRTR2 SLC1A3 COX5B GPM6A NPTX2 GAD1 KCNH5 SLC9A6 TRPM8 CADPS2 ITPR3 ABCC5 AGRN ADRA1A SLC26A11 HTR7 SYT5 CLIC1 STX1B NAPB GRIN3A SNPH KCNA6 CBLIF UNC13A SYT1 SYN3 GABRG3 GRIA2 ATP6V0D1 DTNA PKD1 SLC25A6 MFSD2A CHRNA5 KCNJ5 NLGN1 SLC39A11 CHRM2 KCNN1 LRRK2 TMCO1 GRM1 CLIC4 CUL5 ABCC4 NAPA SLC6A20 SYN2 KCNQ5 LRP8 SLC36A1 TRPM3 SNCA DLG2 KCNS3 GABRE MCUR1 SLC12A8 CACNA2D3 APBA1 SLITRK3 STOML2 GRM4 SLC39A3 ATP1B2 SLC8A1 AKAP5 NIPAL3 SYT4 SNAP25 CLCN3 SLC35G1 ATP5ME GUCY1B1 ATP2B2 KCNJ16 RGS10 KCNH4 ADARB1 SLC25A12 RPH3A SLC24A2 SNCB SLC9A8 SLC17A5 F2R NNT CSPG5 ABCC1 KCNA2 RHBG SST RYR2 FCHSD2 GRIK2 SLC44A5 SLC12A4 CACNB2 SLC44A2 HCN2 KCNIP2 GRIA3 KCNH1 PRKCE DLGAP1 RPS6KA2 EDNRA HRH2 SLC25A37 PVALB KCNK1 ADORA1 SLITRK5 BLOC1S6 CACHD1 SCN2B VDAC2 TMEM63C TMC7 KIF5A ANO1 SLC25A24 GRID1 GRIN2B CD36
